Gene lists read by software from the paper's tables and supplementary files (Rummagene). Names were converted to human gene symbols, whatever the organism studied; row order is not kept.

Genes (153): ARRB2, ASPM, AURKA, AURKB, BARD1, BIRC5, BRCA1, BRSK1, CAB39L, CAMK2B, CCDC34, CCHCR1, CCNA1, CCNA2, CCNB1, CCNB2, CCND2, CCNE1, CCNE2, CCNF, CDC14A, CDC20, CDC25A, CDC25C, CDCA4, CDH13, CDK1, CDK5RAP3, CDKN1A, CDKN2A, CDKN3, CENPA, CENPE, CENPF, CENPH, CEP55, CEP72, CFAP53, CHEK1, CHEK2, CPEB1, CRABP1, CRYAB, CTCFL, DARS2, DCX, DDX11, DIXDC1, DLGAP5, DONSON, DTL, DYNLRB2, E2F1, E2F2, E2F3, EIF4EBP1, EPM2A, ESPL1, FANCA, FEZ1, FIGNL1, FSD1, FTCD, GEN1, GIMAP5, GMNN, GRK5, H2AX, HAP1, HBEGF, HMMR, KIF11, KIF14, KIF15, KIF18A, KIF18B, KIF23, KIFC1, KPNA2, LATS2, MAD2L1, MAP6, MCM2, MCM4, MCM6, MCM7, MELK, MMP14, MZT2A, NDC80, NEDD9, NEK2, NEK7, NEURL1, NPM3, NUF2, ORC1, PACSIN1, PAK1, PCLAF, PIK3R1, PKD2L1, PKHD1, PLEKHG6, PLK1, PLK4, POC1A, PPP1R14D, PPP1R42, PRC1, PRKCE, PRKCQ, PRKD1, PTTG1, RAD51, RGCC, RPGR, S100B, S1PR5, SASS6, SEPTIN12, SGO1, SIK2, SKP2, SNCG, SPAG5, SPC25, SPDL1, STIL, SUN3, TACC1, TACC3, TEKT1, TEKT2, THPO, TOP2A, TPX2, TRIM6, TROAP, TTK, TUBA1A, TUBB3, TUBB4A, TUBG1, TYMS, UBE2C, USP2, VIM, WASF1, WDR62, XRCC2, ZBTB4, ZNF365
Column: OncolRes-33-56176-s005.xlsx-Sheet1-Table_S1_155_genes_associated_with_prognosis_found_by_univariate_Cox_analysis

Paper: PMC12215551
